Paper: PMC7968884
Gene lists read by software from the paper's tables and supplementary files (Rummagene). Names were converted to human gene symbols, whatever the organism studied; row order is not kept.

Column: CAC2-41-199.nxml--Unnamed_2
Caption: EMT to overcome the resistance. The therapeutic strategies can fall principally into three categories: (**1**)  The target of EMT‐associated miRNAs in different cancer typesSema4CEZH2DNMT1Snail, MCTS1, ZNF281E2F2, ADGRE2Smad2, Samd4, EVA1AFyn, STAT3Bmi1, MRP5MCRS1Smad4CREB1SnailBCL2CTSBPTP1BSmad2GDPD5, Notch2PIK3CDNFATC1, CTSL, LIN28B, ERRFI1 ZEB1, ZEB2, ZNF17PTEN, Slug, ZEB1TGFBR2Notch2, PTENGli1, SlugDKK2PRKCA, MK2CCND1c‐MycSlugITGB3PAK1UBE2CSHKBP1FZD7ZEB1, Bmi1, SALL4ZEB1AKT2NRP1IGF1RRHOFFOXQ1ABCC2, Bcl‐xlPTEN, RBICC1PEBP4DEDDFBXL5, BTG3HBP1RKIPPTENEP300PRRX1MAGI2RHOA, GATA3, P53INP1, FOXO‐3aE‐cadherin, SnailSOCS3Fbw7BOKETKCAVIN2FOXO1
Genes (34): AKT2, BCL2, BOK, CAVIN2, CCND1, CREB1, CTSB, DEDD, DKK2, DNMT1, EP300, EZH2, FOXO1, FOXQ1, FZD7, HBP1, IGF1R, ITGB3, MAGI2, MCRS1, NRP1, PAK1, PEBP1, PEBP4, PIK3CD, PRRX1, PTEN, PTPN1, RHOF, SHKBP1, SOCS3, TGFBR2, UBE2C, ZEB1
